Gene lists read by software from the paper's tables and supplementary files (Rummagene). Names were converted to human gene symbols, whatever the organism studied; row order is not kept.

Genes (429): CD79A CXCL16 LRRK1 SOD3 IRF8 CD3G CD180 TLR8 CTSZ LILRB4 BLNK DCN HLA-DRA CST7 EMP3 ITM2A JAML MS4A1 RGS1 HLA-DMB GBP1 UNC93B1 LAIR1 CCR7 CASP1 ADAMDEC1 CD48 HLA-E MMP14 LYN APOL6 CD247 FOXG1 OAS2 VAMP5 CTSC TGFB1 RARRES2 LTBP2 ARHGDIB PSTPIP1 BATF2 EMILIN1 CIITA CTSE IL18 C1QA SRGN AOAH MRC2 CXCL13 BTN3A3 MPEG1 G0S2 DPYSL4 C7 CCL2 SFTPA1 VCAM1 GREM1 SAMD9L PLTP ABI3BP MMP2 PLCG2 SLPI TLCD3B IL32 PLAAT4 RNASE1 GBP3 NCF2 GADD45B C1R THBS1 IL1R1 LAPTM5 HLA-DRB1 IL10RA JAKMIP2 FGD2 SERPINE1 IL15RA SP140 KYNU SYT13 CXCL12 SLAMF1 BST2 RNASET2 NNMT CHI3L1 HSH2D SERPING1 GPX3 MSR1 SERPINB9 FERMT3 HAVCR2 LTB TAP1 S1PR4 C3 IL2RB CARD11 NKG7 IL7R PDGFRA CYBA GYPC DRAM1 GLRX LSP1 FCGR3A TGM2 FCGR1A CFI GIMAP8 GZMA SIRPA COL3A1 IGLL5 VSIG4 MOXD1 TNFRSF14 TNC RASSF4 PLAU FOLR2 EMB SLCO2B1 CD4 COL10A1 ITGB2 CCL21 IL2RG GIMAP1 CCR5 GM2A FGR PTPRC VSIR IFITM2 ITGBL1 TGFBR2 ZAP70 C3AR1 CTSS GPNMB CIMAP1B ZFP36L2 C16orf54 GIMAP2 FMO2 TNFSF10 ZFP36 SLC2A3 PLA2G2D CD14 IL2RA RCSD1 CYP1B1 PLCB2 DPYSL5 TXNDC5 DPT LCP1 SLC34A2 FXYD5 PLXDC2 CHIT1 TYMP CNN2 TMEM37 CTSD PTPN7 SFTPA2 PIM2 CSF2RB ISLR SLA RBM47 SIGLEC1 ALOX5AP EPSTI1 APLP1 APOE ADH1B CYTH4 RASAL3 CCL4 MVP GIMAP5 GZMH CD300LF ADCY1 CFD DUSP1 TYROBP APOC1 ICAM1 BHLHE40 RAB31 GBP4 HLA-DPA1 CCL19 CCDC69 DUSP5 LYZ ANXA1 CYBB THEMIS2 TAGLN3 DAB2 YBX3 CD300A PLEK CD37 KLF2 ELL2 C11orf96 MYO1F RUNDC3A S100A4 MGP CTLA4 RAC2 IFI44L GBP2 HCLS1 LPXN MYO1G SLAMF7 C5AR1 TRADD TMEM150B SCG3 CTSL APBB1IP SAMSN1 CP JUNB ATCAY VIM PIK3AP1 SOCS3 XAF1 DEF6 HLA-F WIPF1 ZYX LGALS1 BATF INA MYC CCL3 SERPINA1 TIFAB EMP1 TNFAIP3 MS4A6A AHR SFRP4 GNLY CXCL14 ISG20 WAS GIMAP7 TNFRSF1B LUM SASH3 KLF4 CD3E GZMB PTGDS C1QB ARID5A CCL5 TSPO PDZK1IP1 IL4I1 CXCL9 FCER1G INPP5D ZFP36L1 PLEKHO2 LILRB2 MAN1A1 TMEM273 ITGAX RHOH CD69 LY86 BLVRB RGS10 CCDC80 C1QC GMFG FAM78A MS4A4A SLC2A5 HLA-DOA AHNAK JCHAIN CCN1 TENT5C CD7 HLA-DQA2 ARHGAP15 PMP22 SFRP2 FCGR2A CCN2 DOCK2 AEBP1 PDCD1LG2 GFPT2 LGALS9 FCN1 RNASE6 S100A16 ARHGAP30 IER3 F13A1 TDO2 TIMP3 DUSP2 IDO1 ARHGAP18 FPR3 HLA-C IL6 HLA-DPB1 CLEC10A HLA-B CTSB P2RY8 SELPLG CAPG VAV1 BIN2 ITK BHLHE41 TMEM176B DUSP26 ARHGAP45 UBA7 TLR2 HAPLN3 SLC38A5 ITGAL CD53 HTRA3 NCF1 NCF4 CSF1R GBP5 APOL1 L1CAM PRF1 CD163 ABI3 CTSH DAPP1 TIMP1 PTGER4 GNA15 FBLN5 SGK1 MAST1 CD40 NCKAP1L HLA-DMA THBS2 KLHL6 IL27RA CCL14 CD74 NLRC5 DOK2 EFEMP1 CXCR3 MS4A7 C4BPA PDZD4 DLL3 MNDA CD44 SIGLEC8 SH2D1A IFI16 BTK GIMAP6 MARCO CYTIP RELB TMEM119 C1QL1 SLC40A1 CD2 LCP2 GIMAP4 ALDH1A3 IFITM3 CCR2 CD38 IQGAP2 RILPL2 ITGB7 FPR1 FYB1 A2M C1S GPRC5A JAK3 BCL3 TMC8 CLEC2B CDH11 CD6 ACAP1 ZBED2 CCR1 TCIM PDCD1 LGALS2 TPSAB1 CFH POU2AF1
Column: Table_1.DOCX-0-Genes
Caption: 0.05 were considered as co-expression genes of CCL5 and visualized via Cytoscape (Figure 3; **Supplementary Table 1**)  The co-expression genes of CCL5  Click here for additional data file

Paper: PMC8891515
